Gene lists read by software from the paper's tables and supplementary files (Rummagene). Names were converted to human gene symbols, whatever the organism studied; row order is not kept.

Genes (14): CCND2, ERBB3, GSTM4, KIR2DS4, KLK1, LTB, PAM, PROCR, SCGB3A1, SERPINI1, SIRPA, SLC4A1, TNFRSF10A, TNFSF13
Column: 10194_2024_1828_MOESM1_ESM.xlsx-Table_S4-Table_S4_Genetic_variants_of_eQTLs_that_were_used_in_the_discovery_phase; 10194_2024_1828_MOESM1_ESM.xlsx-Table_S5-Table_S5_Results_of_heterogeneity_test_in_the_discovery_phase; 10194_2024_1828_MOESM1_ESM.xlsx-Table_S6-Table_S6_Results_of_MR_Egger_intercept_horizontal_pleiotropy_test_in_the_discovery_phase; 10194_2024_1828_MOESM1_ESM.xlsx-Table_S7-Table_S7_Results_of_the_three_Mendelian_randomization_methods_of_the_eQTLs; 10194_2024_1828_MOESM1_ESM.xlsx-Table_S8-Table_S8_Results_of_the_Steiger_test_in_the_discovery_phase

Genes (12): CCND2, ERBB3, GSTM4, KIR2DS4, KLK1, PAM, PROCR, SCGB3A1, SIRPA, SLC4A1, TNFRSF10A, TNFSF13
Column: 10194_2024_1828_MOESM1_ESM.xlsx-Table_S9-Table_S9_Results_of_the_Mendelian_randomization_methods_in_the_replication_phase; 10194_2024_1828_MOESM1_ESM.xlsx-Table_S10-Table_S10_Results_of_heterogeneity_test_in_the_replication_phase; 10194_2024_1828_MOESM1_ESM.xlsx-Table_S11-Table_S11_Results_of_MR_Egger_intercept_horizontal_pleiotropy_test_in_the_replication_phase; 10194_2024_1828_MOESM1_ESM.xlsx-Table_S12-Table_S12_Results_of_the_Steiger_test_in_the_replication_phase

Paper: PMC11265128
